Gene lists read by software from the paper's tables and supplementary files (Rummagene). Names were converted to human gene symbols, whatever the organism studied; row order is not kept.

Genes (5): ADAM10, APP, BACE1, IDE, PSEN1
Column: molecules-25-02334.nxml--Target
Caption: Aβ peptides. Antibodies used in Western blotting to target these proteins are listed in **Table 2**  List of antibodies used for Western blottingADAM10BACE1PS1NCTIDENEPAPP

Paper: PMC7288209
